Paper: PMC12842499
Gene lists read by software from the paper's tables and supplementary files (Rummagene). Names were converted to human gene symbols, whatever the organism studied; row order is not kept.

Column: jfb-17-00056.nxml-Table_1-PCR_Targets
Genes (7): GAPDH MMP1 COL1A1 COL3A1 MMP9 MMP3 MMP13
